Paper: PMC9399107 (part 5 of 9)
Source: Rummagene, which extracts columns of genes from supplementary tables. Genes are given as human symbols even where the study used another organism, and not in the table's order.

Column: 41467_2022_32627_MOESM6_ESM.xlsx-20_T-cell_subsets-gene_name_CD8_C2_CX3CR1
Caption: PCA, UMAP, and Leiden clustering independently for further analysis. For these analyses, the first **3**  Supplementary Data 3
Genes (488): ABHD17A ABI3 ACAA2 ACTB ACTR3 ADAM8 ADD1 ADD3 ADGRG1 ADRB2 AGTPBP1 AGTRAP AHNAK AKNA AKR1B1 ANXA1 ANXA2 ANXA2R ANXA4 ANXA6 AOAH APMAP APOBEC3C APOBEC3G APOL6 ARHGAP25 ARHGAP30 ARHGAP45 ARHGEF3 ARL4C ARL6IP1 ARPC2 ARPC3 ARPC5 ARPC5L ARRB2 ASCL2 ATM ATP5F1E ATP5ME ATP5MF ATP5MJ ATP5MK B2M BIN1 BIN2 BSG BTN3A1 BTN3A2 C11orf21 C11orf98 C12orf75 C1orf21 CALHM2 CALM1 CALR CAP1 CAPN2 CAPNS1 CARD16 CASP1 CAST CCDC69 CCDC85B CCDC88C CCL4 CCL4L2 CCL5 CCND3 CD164 CD244 CD247 CD300A CD320 CD37 CD3G CD47 CD48 CD52 CD63 CD8A CD8B CD99 CDC25B CDC42EP3 CDC42SE1 CDK2AP2 CDKN2D CEBPB CEP78 CFL1 CHST12 CISD3 CLEC2D CLIC1 CLIC3 CMC1 COPS9 CORO1A CRBN CSK CST7 CTDSP1 CTSC CTSW CX3CR1 CYB561D2 CYBA CYC1 CYFIP2 CYRIB CYTH1 CYTH4 DAXX DBI DECR1 DGKD DGKZ DHRS7 DIAPH1 DIP2A DOK2 DSTN EFHD2 ELOB EMP3 EOMES F2R FAU FBXW5 FCGR3A FCRL3 FCRL6 FGFBP2 FGL2 FGR FLI1 FLNA FLOT1 FLOT2 FMNL1 FTL G6PD GAB3 GADD45B GIMAP1 GIMAP4 GIMAP6 GIMAP7 GK5 GLIPR2 GLUL GNAI2 GNLY GNPTAB GSAP GSTP1 GUK1 GZMA GZMB GZMH GZMM H1-4 HBB HCST HDDC2 HLA-C HLA-DPA1 HLA-DPB1 HLA-DQA1 HLA-DRB1 HLA-DRB5 HLA-E HMGN3 HOPX HPS1 HSP90B1 IER2 IFITM1 IFITM2 IFITM3 IGF2R IL10RA IL2RG IL32 IMP3 IQGAP2 IRF1 ITGA4 ITGAL ITGAM ITGB1 ITGB1BP1 ITGB2 ITGB7 KIR3DL1 KIR3DL2 KLF2 KLF3 KLRC2 KLRC3 KLRD1 KLRF1 KLRG1 LAIR2 LAMTOR1 LASP1 LCP1 LGALS1 LILRB1 LIMD2 LIME1 LITAF LPCAT1 LRRFIP1 LSP1 LUC7L3 LY6E LYAR MACF1 MAPK1 MATK MBP MCTP2 MED10 MED15 MIEN1 MOB3A MRPS6 MSN MT-ATP6 MT-ATP8 MT-CO1 MT-CO2 MT-CYB MT-ND3 MT-ND4 MT-ND4L MT-ND5 MT2A MTPN MTSS1 MYBL1 MYL12A MYL12B MYO1F MYO1G MYOM2 NAA38 NACA NCBP2AS2 NCR1 NCR3 NDUFA1 NDUFA12 NDUFB10 NDUFB2 NDUFB7 NDUFB9 NFATC2 NFATC3 NHERF1 NKG7 NLRC3 NME2 NPRL2 OASL OPTN ORAI1 OSBPL5 P2RY8 P4HB PATL2 PAXX PCSK7 PDIA3 PDLIM2 PFN1 PIK3R5 PIM1 PLAAT4 PLAC8 PLEK PLEKHA1 PLEKHF1 PLEKHG3 PLEKHJ1 POFUT4 PPIA PPIB PPP1CA PPP1R18 PPP2R2B PPP2R5C PPP3CC PRELID1 PRF1 PRKACB PRKCB PRMT2 PRR13 PRR5L PRSS23 PSAP PSMA7 PSMB10 PSMB8 PSMB9 PSMD4 PSME1 PTGDR PTGER2 PTP4A2 PTPN12 PTPN18 PTPN4 PTPN6 PTPRC PTPRCAP PTPRE PXN PYCARD PYHIN1 RAB29 RAB37 RAP1B RAP1GAP2 RAP2B RASA3 RASGRP2 RASSF1 RCBTB2 RCSD1 RGS19 RGS3 RHOA RIN3 RIPOR2 RNF126 RNF166 RNF167 RNF213 RPA2 RPL14 RPL21 RPL23A RPL26 RPL27 RPL27A RPL3 RPL31 RPL34 RPL35 RPL35A RPL36A RPL37 RPL37A RPL38 RPL39 RPL41 RPL6 RPL7A RPS14 RPS21 RPS24 RPS26 RPS27 RPS27A RPS29 RPS3 RPS6KA1 RPS7 RUNX3 S100A10 S100A4 S100A6 S1PR1 S1PR4 S1PR5 SAMD3 SAMHD1 SASH3 SCP2 SEC11A SELENOS SELPLG SEPTIN7 SERF2 SERPINB1 SERPINB6 SF3B2 SH3BGRL3 SH3BP1 SH3BP5 SHISA5 SIGIRR SIPA1 SIRT2 SLAMF7 SLC25A20 SLC44A2 SLC75A1 SNRPD2 SORL1 SPN SPON2 SPSB3 SRP9 SRPK2 SRSF9 SSBP4 SSR2 ST6GAL1 STARD3NL STAT6 STK10 STK38 STUB1 SUN2 SUPT4H1 SYNE1 SYNE2 SYNGR1 SYTL1 TADA3 TAOK3 TBC1D10C TBCB TBX21 TCF25 TES TFDP2 TGFB1 TGFBR3 THEMIS2 TLE5 TLN1 TMA7 TMBIM1 TMEM109 TMEM258 TMSB10 TNFRSF1A TOMM7 TPM3 TPST2 TRAF3IP3 TRIR TRPV2 TSC22D4 TSEN54 TSPAN2 TSPAN32 TTC16 TTC38 TUBB TWF2 TXNIP TYROBP UBB UBE2E3 UBE2F UBE2V1 UCP2 UPP1 USP28 UTRN VAMP2 VASP VCL VPS26B VPS4B VTI1B XBP1 XCL2 YBX1 YWHAQ ZAP70 ZBP1 ZBTB44 ZBTB7A ZEB2 ZNF22 ZNF276 ZNF428 ZNF600 ZNF683 ZYX

Column: 41467_2022_32627_MOESM6_ESM.xlsx-20_T-cell_subsets-gene_name_CD8_C3_GZMH
Caption: PCA, UMAP, and Leiden clustering independently for further analysis. For these analyses, the first **3**  Supplementary Data 3
Genes (488): ABI3 ACTB ACTG1 ACTN4 ADA ADGRE5 AHNAK AKAP13 AKIRIN2 AKNA ALDOA ALOX5AP ANXA1 ANXA2 ANXA5 ANXA6 AOAH AP3S1 APMAP APOBEC3C APOBEC3G APOBEC3H APOL6 ARAP2 ARF1 ARHGAP18 ARHGAP25 ARHGAP9 ARHGDIA ARHGDIB ARHGEF1 ARL4C ARL6IP1 ARPC2 ARPC3 ARPC5L ATP5F1B ATP5F1E ATP5IF1 ATP5MC3 ATP5MF ATP5MG ATP5MJ ATP5MK ATP6V0C ATP8A1 ATXN1 AUTS2 B2M B3GNT2 BAX BIN1 BRD2 BRK1 BTG3 BTN3A1 BTN3A2 BUB3 BUD31 C11orf98 C12orf75 C1orf21 CALM1 CALM2 CALR CAP1 CAPN2 CAPZA1 CAPZB CASP4 CBLB CCL3 CCL3L1 CCL4 CCL4L2 CCL5 CCR5 CCSER2 CD2 CD27 CD38 CD3D CD3E CD3G CD44 CD52 CD6 CD63 CD74 CD81 CD8A CD8B CD96 CD99 CDK2AP2 CDKN2A CEMIP2 CFL1 CFLAR CHCHD10 CHCHD2 CHST12 CIB1 CKAP2 CLDND1 CLEC2B CLIC1 CLIC3 CLTB CMC1 CMC2 CNN2 CNOT6L COPE CORO1A COTL1 COX5A COX6A1 COX6B1 COX7A2 COX8A CPNE7 CRIP1 CRTAM CST7 CSTB CTSC CTSW CXCR3 CXCR4 CXCR6 CYBA CYRIB DBI DDX6 DNAJB1 DNAJB6 DNAJC1 DOCK8 DOK2 DRAP1 DTHD1 DUSP2 DUSP4 EED EEIG1 EIF4EBP1 ELOB EMB ENC1 EOMES ERAP2 ETNK1 EVL EXOSC9 F2R FABP5 FASLG FHIP2A FRMD4B FYB1 FYN GABARAP GABARAPL1 GABARAPL2 GALM GAPDH GBP1 GBP5 GGA2 GIMAP4 GIMAP7 GLIPR2 GNAS GNB2 GNG2 GNG5 GPR174 GSTP1 GUK1 GYG1 GYPC GZMA GZMB GZMH GZMK GZMM H3-3B HAUS3 HCST HERPUD1 HERPUD2 HIGD2A HLA-A HLA-B HLA-C HLA-DMA HLA-DMB HLA-DPA1 HLA-DPB1 HLA-DQA1 HLA-DQA2 HLA-DQB1 HLA-DRA HLA-DRB1 HLA-DRB5 HLA-E HLA-F HMGA1 HMGB1 HMGB2 HMGN2 HNRNPLL HSPA5 IDH2 IFI16 IFI27L2 IFITM1 IFITM2 IFNG IFT25 IKZF3 IL32 IL9R IQGAP1 IRF1 IRF4 ISG15 ISG20 ITGA1 ITGA4 ITGAE ITGAL ITGB2 ITGB7 ITM2A ITM2C JAKMIP1 JMJD6 JPT1 KLRD1 KLRG1 KPNA2 KRTCAP2 LAG3 LBR LCK LCP1 LDHA LEPROTL1 LGALS1 LGALS3 LIMD2 LIME1 LITAF LMNB1 LSP1 LY6E LYAR LYST MAGOH MAP1LC3B MAP3K8 MAP4K1 MAPK1 MATK MBP MCOLN2 MOB1A MRPL10 MRPL41 MRPL54 MSC MSN MT1F MT2A MYH9 MYL12B MYL6 NAA50 NCOR1 NDUFA1 NDUFB10 NDUFB11 NDUFS5 NDUFS6 NEDD8 NELFCD NFATC2 NHERF1 NIN NKG7 NR4A2 NR4A3 OASL OAZ1 ODC1 OPTN ORAI1 OST4 PARK7 PARP8 PAXX PCBP1 PDCD4 PDE4B PDE4DIP PDIA3 PECAM1 PFN1 PGAM1 PGK1 PIK3AP1 PIK3R1 PLAAT3 PLAAT4 PLCG2 PLEK PLP2 PLSCR1 POMP PPDPF PPIB PPP1CA PPP1R16B PPP1R18 PPP2R2B PRF1 PRKCH PRKX PSMA7 PSMB10 PSMB2 PSMB3 PSMB6 PSMB8 PSMB9 PSMD8 PSME1 PSME2 PSTPIP1 PTK2B PTMS PTP4A2 PTPN22 PTPN7 PTPRC PTPRCAP PTTG1 PYCARD PYHIN1 RAB11A RAB1B RAB27A RAB5IF RABAC1 RAC1 RAC2 RALY RASAL3 RBCK1 RBM8A REEP5 RESF1 RFTN1 RGCC RHOA RHOF RNASEK RNF166 RNF19A RNF213 RPL23A RPL28 RPL36AL RPS15A RPS24 RPS26 RPS27 RPS27L RUNX3 SACK1D SAMD3 SAMD9L SAP18 SELENOK SELPLG SEM1 SEPTIN1 SEPTIN7 SEPTIN9 SERF2 SH2D1A SH2D2A SH3BGRL3 SHISA5 SIPA1 SIRT2 SKAP1 SKIL SLA SLA2 SLAMF7 SLBP SLC38A1 SLC7A5 SLF1 SLFN12L SNRPG SP100 SP140 SRGN SRP14 SRRT SRSF2 SRSF7 SRSF9 SSR4 ST3GAL5 ST8SIA4 STARD7 STK17A STK4 STOM SUB1 SUMO2 SUN2 SUPT3H SURF4 SYNE1 SYTL3 TAP1 TAPBP TAX1BP1 TBC1D2B TBCC TBCD TBX21 TC2N TENT5C TERF2IP TESC TGFBR2 THEMIS TIGIT TMA7 TMEM43 TMEM50A TMEM59 TMSB4X TMX4 TNFRSF1B TNFSF9 TNIP3 TPST2 TRAPPC1 TRAT1 TRIR TRMO TRMT112 TRPC4AP TSEN54 TUBA4A UBB UBC UBE2A UBE2L6 UBL3 UBL5 USP11 USP28 VCAM1 VPS37B WAS WIPF1 WNK1 XCL1 XCL2 YBX3 YPEL5 YWHAB ZBP1 ZBTB38 ZEB2 ZFYVE28 ZNF217 ZNF683 ZYX

Column: 41467_2022_32627_MOESM6_ESM.xlsx-20_T-cell_subsets-gene_name_CD8_C4_GZMK
Caption: PCA, UMAP, and Leiden clustering independently for further analysis. For these analyses, the first **3**  Supplementary Data 3
Genes (481): ADAT1 ADGRE5 ADRB2 AGTPBP1 AHNAK AKNA AMD1 ANXA1 AOAH AP3S1 APMAP APOBEC3G ARAP2 AREG ARF1 ARF4 ARHGAP25 ARHGAP26 ARHGDIA ARID4B ARID5A ARIH1 ARL4C ARL4D ARL6IP1 ARPC5L ATF7IP ATM ATP6V0C ATP8A1 AUTS2 B2M B3GNT2 B4GALT1 BAZ2B BCAS2 BCL2A1 BICDL1 BRD2 BTG1 BTG2 BTN3A1 BTN3A2 BTN3A3 C1orf21 CALM1 CALM2 CALR CBLB CCDC59 CCL3 CCL3L1 CCL4 CCL4L2 CCL5 CCNH CCNL1 CCR4 CCR5 CCSER2 CD200R1 CD27 CD28 CD37 CD44 CD48 CD5 CD69 CD74 CD81 CD84 CD8A CD8B CD99 CDC42SE2 CDK17 CDKN1B CEMIP2 CHI3L2 CHMP1B CHPT1 CITED2 CLDND1 CLEC2B CLK1 CMC1 CNBP CNOT6L COTL1 CRTAM CSRNP1 CST7 CTSW CXCR3 CXCR4 CXCR5 CYBA CYCS CYTH3 DDIT3 DDX3X DDX5 DDX6 DENND2D DKK3 DNAJA1 DNAJB1 DNAJB6 DNAJB9 DNAJC1 DTHD1 DUSP1 DUSP2 DUSP4 DUSP6 E2F3 EEIG1 EGR1 EGR2 EIF1 EIF4A2 EIF5 ELF1 EMD ENC1 EOMES EPB41 EPHA1 EPHA4 EZR F2R FABP5 FAM177A1 FAM53C FAU FBXO32 FCMR FCRL3 FCRL6 FHIP2A FOS FOSB FUS FYN GABARAPL1 GABARAPL2 GCC2 GGA2 GIMAP1 GIMAP4 GIMAP7 GNAO1 GPR174 GPR183 GRPEL1 GSTP1 GTF2B GUK1 GZMA GZMH GZMK GZMM H2AX H3-3B H4C3 HCST HERPUD1 HERPUD2 HLA-A HLA-C HLA-DMA HLA-DPA1 HLA-DPB1 HLA-DQA1 HLA-DQB1 HLA-DRA HLA-DRB1 HLA-DRB5 HLA-E HLA-F HNRNPA0 HNRNPDL HNRNPLL HSP90AA1 HSP90AB1 HSPA5 IDI1 IDS IER2 IFITM1 IFNG IFNGR1 IFRD1 IL10RA IQGAP2 IRF1 ISG20 ISG20L2 ITGA5 ITGAL ITGB2 ITM2A ITM2B ITM2C ITPRIP JAKMIP2 JMJD6 JUN JUNB JUND KCNA3 KIF21A KLF2 KLF3 KLF6 KLRG1 KMT2E LCP1 LDHA LEPROTL1 LGR6 LIMD2 LIME1 LIPF LITAF LMNA LPCAT1 LY9 LYAR LYSMD2 LYST MAN2A1 MAP1LC3B MAP3K8 MAPK1IP1L MARCKSL1 MATK MBP MCL1 MCOLN2 MCUB MIDN MLF1 MLLT3 MORF4L1 MPZL3 MRPL10 MS4A1 MT-ATP6 MT-ATP8 MT-CO1 MT-CO2 MT-CO3 MT-CYB MT-ND1 MT-ND2 MT-ND3 MT-ND4 MT-ND4L MTFP1 MYADM MYLIP NAA50 NCOA2 NEK7 NEU1 NFATC2 NFKBID NIN NKG7 NLRC5 NR4A1 NR4A2 NR4A3 NSMCE3 NUCB2 NUCLEOLIN OASL OAZ1 ODC1 OFD1 OPTN ORAI1 P2RY8 PACSIN1 PARP8 PDCD4 PDE4B PDE4DIP PDLIM1 PECAM1 PGA3 PGC PIK3R1 PILRB PIP4K2A PITPNC1 PLAAT3 PLAAT4 PLCG2 PLEK PLK3 PNRC1 PPDPF PPP1R10 PPP1R14B PPP1R15A PPP1R16B PPP1R2 PPP2R2B PPP2R5C PRF1 PRKCH PRKX PRR5L PSMB9 PSTPIP1 PTGDR PTP4A2 PTPN7 PTPRC PTPRCAP PYHIN1 RAB9A RALGAPA1 RANBP2 RASA3 RASGEF1B RBM39 RBM8A RBMX RCAN2 REEP5 REL RESF1 RGCC RGS1 RHOB RHOH RILPL2 RNF125 RNF19A RNF213 RPL13 RPL13A RPL22L1 RPL23A RPL27A RPL28 RPL30 RPL36AL RPL41 RPL7A RPLP2 RPS12 RPS14 RPS15 RPS15A RPS24 RPS25 RPS26 RPS27 RPS28 RPS29 RPS3 RPS7 RSRC2 RSRP1 RUNX3 SAMD3 SAP18 SARAF SAT1 SBDS SDCBP SELENOK SELENOM SEPTIN7 SERTAD1 SERTAD3 SF1 SFI1 SFPQ SH2D1A SHISA5 SHISAL2A SKIL SLA SLAMF6 SLAMF7 SLC1A5 SLC25A4 SLC2A3 SLC38A1 SLC38A2 SLC4A4 SLF1 SLFN11 SMARCD3 SMCHD1 SOCS3 SRGN SRRT SRSF2 SRSF7 STAMBPL1 STK17A STK4 STOM SUB1 SUN2 SYNE1 SYNM TAGAP TBCC TBCD TBX21 TC2N TECR TENT4B TENT5C TERF2IP TGFBR2 TGIF1 THEMIS TIGIT TIPARP TMA7 TMEM109 TMEM171 TMEM39A TMEM50A TNF TNFAIP3 TNFSF9 TNIP3 TOMM7 TP53I11 TPRG1 TPST2 TRAPPC2B TRAT1 TRIR TRMO TRMT10C TRMT112 TRPC4AP TSC22D2 TSC22D3 TSPYL2 TUBA1A TUBA1B TUBA4A TUBB2A TUBB4B UBB UBC UBE2B UBE2S USP11 USP28 UTRN VAMP2 VCP VNN2 WIPF1 WNK1 WSB1 XCL1 XCL2 YBX3 YES1 YPEL5 YWHAZ ZEB2 ZFP36 ZFP36L1 ZFP36L2 ZNF217 ZNF331 ZNF831

Column: 41467_2022_32627_MOESM6_ESM.xlsx-20_T-cell_subsets-gene_name_CD8_C5_TOB1
Caption: PCA, UMAP, and Leiden clustering independently for further analysis. For these analyses, the first **3**  Supplementary Data 3
Genes (481): A1BG ABCB1 ABI3 ABLIM1 ABRACL ADAM8 ADGRE5 AHNAK AKAP13 AKIRIN2 AKNA ALG13 ALOX5AP ANKRD28 ANTKMT ANXA1 ANXA2 AOAH APBA2 APOBEC3G ARAP2 AREG ARF6 ARHGAP9 ARHGDIA ARHGDIB ARHGEF7 ARL4A ARL4C ARL6IP5 ARPC2 ARPC3 ARRB2 ASF1A ATF3 ATF7IP ATP1B1 ATP5F1E ATP5MK ATP8A1 AUTS2 B2M BCL3 BHLHE40 BRD2 BTG1 BTG2 BUB3 BZW1 C12orf75 C9orf78 CALM1 CALM2 CAMK4 CAPG CAST CBLB CCDC59 CCDC85B CCL3 CCL3L1 CCL4 CCL4L2 CCL5 CCNH CD101 CD2 CD226 CD244 CD3D CD3E CD3G CD52 CD53 CD55 CD63 CD69 CD7 CD8A CD8B CD9 CD96 CD99 CDC42EP3 CDK17 CEBPB CEBPD CFL1 CHCHD10 CHD9 CHST12 CITED2 CKLF CLDND1 CLEC2B CLEC2D CLIC1 CLIC3 CLIC5 COLGALT2 COX7A2 COX7A2L COX7B CPD CREM CRIP1 CRTAM CRYBG1 CSRNP1 CST7 CTSW CXCR3 CXCR4 CXCR6 CYBA CYSTM1 CYTIP DDAH2 DDIT4 DDX21 DDX24 DDX3X DDX5 DENND1B DENND4A DHRS7 DHX36 DNAJB1 DNAJC1 DOCK10 DRAP1 DSTN DUSP1 DUSP10 DUSP2 DUSP5 DYNLT1 DYNLT3 EIF1 EIF1AX EIF5 ELF1 EMB EMD EML4 EVI2A EVL EZR F2R FAM177A1 FASLG FKBP11 FOS FOSB FOSL2 FTH1 FXYD2 FYN G3BP2 GABARAPL1 GALNT2 GALNT3 GALNT6 GAPDH GATA3 GFI1 GFPT2 GLIPR1 GLIPR2 GLUL GNG2 GNLY GNPTAB GPR171 GPR174 GPR183 GPR25 GPR35 GPR65 GRAP2 GSTK1 GSTP1 GTF2B GUK1 GYG1 GZMA GZMB GZMH GZMM H3-3B H4C3 HCST HERPUD1 HERPUD2 HLA-C HMGB1 HNRNPDL HNRNPUL1 HOPX HSPA5 HSPA9 ID2 IDH2 IDS IER2 IFITM1 IFITM2 IFITM3 IFNG IFNGR1 IGFBP3 IL18RAP IL2RB IL32 IL7R IQGAP1 IRF1 IRF2BP2 IRF4 ISG20 ITGA1 ITGAE ITGB7 ITM2B ITM2C IVNS1ABP JAML JCHAIN JMJD6 JUN JUNB JUND KDM6B KIF13B KIF21A KLF6 KLRB1 KLRC1 KLRD1 KLRK1 KMT2E KTN1 LAG3 LAIR1 LCP1 LDHA LDLRAD4 LEPROTL1 LGALS1 LGALS3 LIPF LITAF LMNA LNPEP LRRFIP1 LSP1 LSR LY6E LYAR MAFF MAP3K8 MAP4 MATK MBNL1 MCL1 MGAT4A MGST3 MIF MMD MNAT1 MPC1 MPZL3 MSN MT-ATP6 MT-ATP8 MT-CO1 MT-CO2 MT-CO3 MT-CYB MT-ND1 MT-ND2 MT-ND3 MT-ND4 MT-ND4L MT-ND5 MT1F MTFP1 MVB12B MYADM MYBL1 MYH9 MYL12A MYL12B NAA50 NBL1 NCF1 NDUFS5 NFE2L2 NFKBIA NFKBIZ NIBAN1 NKG7 NR4A1 NR4A2 NR4A3 NUCB2 NUDT14 NXT1 OASL ODF2L OST4 OSTF1 OXNAD1 PARP8 PAXX PBX4 PCM1 PDCD4 PDCL3 PDE4B PDE4D PDLIM2 PELO PER1 PERP PFKFB3 PGA3 PGC PGK1 PHF20 PHLDA1 PIK3R1 PIP4K2A PITPNC1 PLAAT3 PLAAT4 PLEKHA2 PLP2 PNRC1 POLR1E POLR2L POMP PPDPF PPP1CB PPP1R15A PPP2R2B PPP3CA PRDM1 PRF1 PRMT9 PRNP PRRC2C PRXL2C PSME1 PTGDR PTGER2 PTGER4 PTMA PTMS PTPN22 PTPRC PTPRCAP RAB27A RAB5IF RAB8B RABAC1 RAC2 RALGAPA1 RANBP2 RASA2 RASGEF1B RBKS RBM3 RBM8A RBMS1 REL RELB RESF1 RGCC RGL4 RGS1 RGS2 RHOC RHOH RNF125 RPL22L1 RPS6KA3 RUNX3 S100A10 S100A11 S100A4 S100A6 SAMSN1 SARAF SBDS SCML4 SDCBP SELENOK SEPTIN7 SERPINB9 SH2D2A SH3BGRL3 SKIL SLA2 SLAMF7 SLC2A3 SLC38A1 SLC66A3 SLC75A1 SLC7A5 SLF1 SMIM3 SNRPG SOCS1 SPNS3 SPRY1 SRRT SRSF2 SRSF7 SSBP4 SSR4 ST3GAL1 STAT4 STK17A STK17B STOM SURF4 SYAP1 SYNGR1 SYNRG SYTL2 SYTL3 TAGLN2 TBCC TBCD TENT5C TERF2IP TGFB1 THEMIS TIPARP TLN1 TM2D3 TMEM14C TMEM200A TMEM50A TMF1 TMSB4X TMX4 TNFAIP3 TOB1 TOMM5 TPD52 TPM4 TPRG1 TRAPPC2B TSC22D3 TSEN54 TSPYL2 TUBA1A TUBA4A TUBB2A TXN UBC UQCR11 USP11 USP36 VIM VPS37B XCL1 XCL2 YBX3 YPEL5 YWHAZ ZC3H12A ZEB2 ZFP36 ZFP36L2 ZNF250 ZNF331 ZNF683 ZYX

Column: 41467_2022_32627_MOESM6_ESM.xlsx-20_T-cell_subsets-gene_name_CD8_C6_GNLY
Caption: PCA, UMAP, and Leiden clustering independently for further analysis. For these analyses, the first **3**  Supplementary Data 3
Genes (475): ABCB1 ACP5 ACTN4 ADAM8 ADGRE5 AHI1 AKAP13 AKAP5 AKNA ALOX5AP AMZ2 ANTKMT ANXA1 ANXA2 AOAH APMAP APOBEC3G AREG ARF6 ARHGAP9 ARHGDIA ARPC2 ATP5F1D ATP5F1E ATP8A1 ATP8B4 AUTS2 B4GALT1 BCAS4 BCL3 BHLHE40 BIRC2 BIRC3 BLOC1S1 BRD2 BTG1 BTG2 BUB3 BZW1 C12orf75 C9orf78 CALM2 CAMK4 CAPG CAPN12 CARD19 CASS4 CAST CBLB CCDC50 CCDC59 CCDC69 CCDC85B CCL3 CCL3L1 CCL4 CCL4L2 CCL5 CCNT1 CCSER2 CD160 CD244 CD300A CD38 CD52 CD55 CD63 CD69 CD7 CD74 CD8A CD8B CD9 CD96 CD99 CDIP1 CDK17 CEBPZ CEMIP2 CFL1 CFLAR CHCHD10 CHN2 CHPT1 CHST11 CHST12 CKLF CKS2 CLEC2B CLIC1 CLIC3 CMIP CMTM3 COTL1 COX5A COX7B CRIP1 CRTAM CSF1 CSNK1D CSRNP1 CST7 CTSA CTSW CXCR3 CYBA CYCS CYRIA CYRIB DAPK2 DDAH2 DDIT4 DENND1B DGKD DHRS7 DHX36 DNAJA1 DNAJB6 DOCK10 DOCK5 DRAP1 DRC9 DSTN DUSP2 DUSP4 DUSP5 DYNLT1 ECI2 EIF5 ELL2 EMB ENSA EPAS1 ETF1 EVL FAM177A1 FAM3C FASLG FBXO34 FCRL6 FMNL1 FOS FOSB FOSL2 FTL FYN G3BP2 GABARAPL1 GADD45B GALNT2 GALNT6 GAPDH GATA3 GFI1 GFOD1 GGA2 GLIPR1 GLIPR2 GLUL GNAS GNG2 GNLY GNPTAB GPR171 GPR174 GPR18 GPR35 GPR65 GSPT1 GSTP1 GUK1 GYG1 GZMA GZMB GZMH GZMK H2AX H3-3B HCST HERC1 HERPUD1 HERPUD2 HLA-DPA1 HLA-DPB1 HLA-DQA1 HLA-DRA HLA-DRB1 HLA-DRB5 HMGB1 HMGN1 HMGN3 HOPX HSH2D HSP90B1 HSPA5 HSPE1 ICAM1 ID2 IDH2 IDS IER2 IFITM1 IFITM2 IFITM3 IFNG IFRD1 IKZF2 IL12RB2 IL21R IL2RB IL32 INPP5D INSIG1 IQGAP1 IRF1 IRF4 ISCA1 ISG20 ITGA1 ITGAE ITGB1 ITGB7 ITM2C IVNS1ABP JAKMIP1 JMJD6 JUND KDM6B KIR2DL3 KIR2DL4 KIR3DL1 KIR3DL2 KLRC1 KLRC2 KLRC3 KLRC4 KLRD1 KLRG1 KMT2E KPNA2 LAG3 LAT2 LCP1 LDHA LDLRAD4 LGALS1 LGALS3 LITAF LMNA LMNB1 LPIN1 LRRFIP1 LSM2 LSP1 LY6E LYAR LYN MAFF MAP1LC3B MAP3K8 MAP4 MAPK1 MATK MBNL1 MBP MCL1 MCTP2 METRNL METTL9 MGLL MIF MPST MRPL10 MT-ATP6 MT-ATP8 MT-CO1 MT-CO2 MT-CO3 MT-ND1 MT-ND2 MT-ND3 MT-ND4 MT-ND4L MT-ND5 MVB12B MYADM MYL6 NAA50 NARF NBL1 NCAM1 NCOA7 NCOR1 NCR1 NCR3 NDUFA3 NDUFA6 NFE2L2 NFKBID NHERF1 NIBAN1 NICOL1 NINJ1 NKG7 NME2 NMUR1 NR3C1 NR4A1 NR4A2 NR4A3 NXT1 OASL OAZ1 ODC1 PABPC1 PAPOLA PARP8 PAXX PDCD4 PDE3B PDE4A PDE4B PDE7A PDZD8 PFKFB3 PGK1 PHLDA1 PIK3AP1 PIK3R1 PIK3R6 PIM3 PITPNC1 PLAAT3 PLAAT4 PLCG2 PLEKHA2 PLP2 POLR2L POMP PPDPF PPP1R12A PPP1R16B PPP2R2B PPP2R5C PRDX5 PRELID1 PRF1 PRKACB PRKAR1A PRKCH PRKX PRMT9 PRP4K PRXL2C PSENEN PSMB9 PSTPIP1 PTGDR PTK2B PTMA PTMS PTP4A1 PTPN22 PTPRC PTPRCAP RAB11FIP1 RAB27A RAB5IF RAB8A RAB8B RABAC1 RALGAPA1 RANBP2 RASA2 RASGEF1B RBM39 RBM8A REL RELB RGCC RHOC RIN3 RNF125 RNF166 RPS19 RRAS2 RUNX3 S100A10 SAMD3 SAMSN1 SCML4 SCUBE1 SELENOK SEMA4D SEPTIN11 SEPTIN7 SERPINB6 SERPINB9 SERTAD1 SET SH2D2A SH3BGRL3 SKAP2 SKIL SLA2 SLAMF7 SLC16A3 SLC38A1 SLC7A5 SLFN12L SOCS1 SP140 SPATA2L SPRY1 SQSTM1 SRGAP3 SRGN SRRT SRSF2 SRSF3 SRSF7 SSBP4 ST3GAL1 STARD3NL STAT4 STK17A STOM SUB1 SUN2 SURF4 SYAP1 SYNGR1 SYTL2 SYTL3 TAGLN2 TBCD TBX21 TENT5C TGFB1 TLN1 TMSB4X TMX4 TNFAIP3 TNFRSF1B TNIP3 TPI1 TPM4 TPST2 TRABD TSC22D3 TSEN54 TUBA4A TXK TYROBP UBASH3B UBE2A UBE2J1 UBE2S USP11 VCAM1 VIM VPS37B WIPF1 XCL1 XCL2 YBX1 YPEL5 YWHAZ ZC3H12A ZEB2 ZFP36 ZFP36L2 ZNF331 ZNF683 ZYX

Column: 41467_2022_32627_MOESM6_ESM.xlsx-20_T-cell_subsets-gene_name_CD8_C7_CD160
Caption: PCA, UMAP, and Leiden clustering independently for further analysis. For these analyses, the first **3**  Supplementary Data 3
Genes (466): ABCB1 ABHD15 ABHD17A ABI3 ABLIM1 ACAP1 ACP5 ADAM28 ADAM8 ADD1 AGPAT5 AKAP13 AKAP5 ALOX5AP ANAPC11 ANKRD28 ANTKMT AOAH APBB1IP AREG ARF6 ARGLU1 ARHGAP9 ARHGEF7 ARPC2 ARPC3 ASB2 ASXL2 ATP6V0A2 ATP8A1 ATP8B4 ATXN1 AUTS2 B3GNT7 BAX BCAS4 BPTF BTG2 BUB3 CAMK4 CAPG CAPN12 CAPZA1 CARS1 CAST CBLB CCDC50 CCDC69 CCDC85B CCL3L1 CCL4 CCL4L2 CCL5 CCNI CCRL2 CD101 CD160 CD244 CD3G CD52 CD55 CD63 CD69 CD7 CD8A CD8B CD9 CD96 CD99 CDC14A CDC42 CDIP1 CDK2AP2 CDV3 CELF2 CHCHD10 CHIC2 CHN2 CHPT1 CHST12 CKLF CLDND1 CLEC2B CLIC1 CLIC3 CLNK CMIP CMPK1 CNOT6L COMMD7 COTL1 CPD CRACR2B CREBZF CRTAM CSNK1D CST7 CTSW CUL3 CXCR6 CXXC5 CYFIP2 CYTIP DAPK2 DBN1 DDX17 DDX46 DEK DENND1B DERL1 DGKD DHX36 DNAJC4 DOCK10 DOCK8 DUSP2 DUSP22 DYNLT1 DZIP3 ECH1 ECHDC2 ECI2 EID1 ELF1 EMB ENSA ENTPD1 ENY2 EPAS1 EPS8L2 ETF1 EVI2A EVL FAM177A1 FAM3C FASLG FES FKBP11 FOS FOSL2 FTL FYN G3BP2 GABARAPL1 GALNT2 GAPDH GFI1 GFOD1 GLIPR1 GNAS GNPTAB GPR171 GPR174 GPR18 GPR25 GPR65 GPR82 GPRIN3 GSPT1 GSTM4 GSTP1 GUK1 GYPC GZMA GZMB GZMM H1-10 H3-3A H4C3 HAGHL HCLS1 HCST HELZ HENMT1 HERC1 HERPUD1 HERPUD2 HIP1R HLA-B HMGB1 HMGN1 HMGN3 HNRNPAB HNRNPL HOPX HP1BP3 HPGD ID2 ID3 IDH2 IFI27L2 IFT25 IKZF2 IKZF3 IL12RB2 IL2RB IL32 INPP5D IQGAP1 IRF4 ITGA1 ITGAE ITGB7 ITM2C IVNS1ABP JAK1 JAML JCHAIN JMY KAT6B KIR2DL4 KIR3DL1 KLF12 KLRC1 KLRC2 KLRC3 KLRD1 KMT2A LAMP1 LAT2 LAYN LCK LCP2 LDLRAD4 LEPROTL1 LIMS1 LITAF LNPEP LPIN1 LPIN2 LSM2 LSP1 LYAR LYN MACF1 MAD2L2 MAP3K8 MAPK1 MAPRE2 MATK MBNL1 MBP MCL1 MCPH1 MDH2 METTL9 MGAT5 MGLL MIF MLF1 MLF2 MMD MMP24OS MNAT1 MOB1A MPC1 MPST MRPL10 MSH3 MT-ATP6 MT-ATP8 MT-CO1 MT-CO2 MT-CO3 MT-CYB MT-ND1 MT-ND2 MT-ND3 MT-ND4 MT-ND4L MT-ND5 MTLN MVB12B MYO9B MZB1 NAP1L4 NARF NCALD NCOA7 NCOR1 NCOR2 NCR1 NDUFS8 NDUFV1 NEDD9 NFU1 NHERF1 NICOL1 NIN NKG7 NLRC3 NME2 NMUR1 NR3C1 NR4A2 NR4A3 NT5C NUCB2 NUGGC OAZ1 OCIAD1 ODC1 OSTF1 OXNAD1 PABPC1 PACS1 PARP8 PARVB PAXX PCM1 PCMTD1 PDCD4 PDE3B PDE4A PDE4D PDZD8 PFKFB3 PGK1 PHF20 PHTF1 PHYKPL PIK3AP1 PIK3CD PIK3R1 PITPNC1 PLAAT3 PLAAT4 PLCG2 PLPP1 PNISR PPCS PPDPF PPM1B PPP1R16B PPP2R5C PRDM2 PRDX5 PRF1 PRKACB PRKAR1A PRKCH PRMT9 PRP4K PRRC2C PSMA1 PSMD13 PTGER4 PTK2B PTMA PTMS PTP4A1 PTPN22 PTPN4 PTPN6 PTPRCAP RAB3GAP1 RAB5IF RABAC1 RALGAPA1 RANBP2 RASA2 RASGEF1B RBBP6 RBKS RBM39 REL RGL4 RGS1 RGS2 RHOC RIN3 RNF125 RPL27 RPL8 RPLP1 RPLP2 RPS19 RPS4Y1 RUNX3 SAMSN1 SCAND1 SCML4 SEPTIN7 SET SIRPG SKAP1 SKAP2 SLA2 SLAMF7 SLC12A6 SLC25A15 SLC25A39 SLC25A6 SLC37A1 SLF1 SLFN12L SMARCA2 SMIM19 SMIM3 SOCS1 SPRY1 SPRY2 SRI SRP14 SRP72 SRSF5 SSBP4 SSH1 SSU72 ST3GAL1 STAG2 STAM STARD3NL STAT3 STAT4 STK17A STOM STRAP SUPT3H SURF4 SYNGR1 SYNRG SYTL2 SYTL3 TAX1BP1 TCIRG1 TENT5C TIGIT TLN1 TMEM230 TMF1 TMIGD2 TMSB4X TMX4 TNFAIP3 TNIP3 TNRC6B TOX TP53INP1 TPI1 TPT1 TRA2A TRABD TSEN54 TSPYL2 TTC1 TXK UBAC2 UBASH3B UBXN4 USP11 VAV3 VPS37B XCL1 XCL2 YBX1 YES1 YPEL3 YPEL5 ZBTB1 ZBTB38 ZEB2 ZFP36 ZFP36L2 ZNF331 ZYX

Column: 41467_2022_32627_MOESM6_ESM.xlsx-20_T-cell_subsets-gene_name_CD8_C8_IL17A
Caption: PCA, UMAP, and Leiden clustering independently for further analysis. For these analyses, the first **3**  Supplementary Data 3
Genes (487): ABCB1 ABHD15 ABI3 ABLIM1 ABRACL ACAP1 ACTB ACTN4 ACTR2 ACTR3 ADAM12 AGPAT5 AHR AKAP13 AKIRIN2 ALOX5AP ANAPC16 ANKRD28 ANKRD44 ANXA5 APBB1IP AREG ARF6 ARHGAP18 ARHGAP9 ARHGDIB ARHGEF3 ARHGEF7 ARL3 ARL6IP5 ARPC1B ARPC2 ARPC3 ASB2 ATF7IP ATP10D ATP11B ATP5F1C ATP5MC3 ATP6AP2 B2M BCAP31 BCL2 BCL2L11 BLMH BLVRA BMAL1 BRK1 BST2 BTG1 BUB3 BZW1 C12orf75 C1GALT1 CA10 CA2 CALR CAMK4 CANX CAP1 CAPG CAPZA1 CAPZB CARS1 CBLB CCDC107 CCDC69 CCL20 CCNH CCNI CCR6 CD101 CD2 CD226 CD3D CD3E CD3G CD53 CD63 CD69 CD7 CD82 CD8A CD8B CD9 CD96 CDK2AP2 CDV3 CEBPD CELF2 CERK CFL1 CHCHD10 CHN1 CHST11 CHST12 CIRBP CITED2 CKLF CLEC2B CLIC1 CLIC3 CMPK1 CMTM6 COMMD8 COTL1 CPD CRACDL CRACR2A CRTAM CRY1 CSDE1 CTLA4 CTSD CTSH CTSW CXCR4 CXCR6 CYBA CYCS CYTIP DAD1 DAPK2 DBI DDX17 DDX3X DDX5 DEK DHRS7 DNM2 DOCK10 DOCK8 DRAP1 DUSP1 DYNLT1 DYNLT3 ECH1 EID1 EIF1 EIF4G2 EIF5 ELF1 ELOVL6 ENSA ENTPD1 ERN1 ETS1 EVI2A EVL EZR FABP5 FASLG FGFR1OP2 FKBP11 FKBP1A FKBP5 FKBP8 FNBP1 FSD1 FTL FYCO1 FYN G3BP1 G3BP2 GAB3 GABARAPL1 GAPDH GFI1 GFOD1 GLO1 GNAS GOLIM4 GPR171 GPR18 GPR25 GPR34 GPR65 GPR82 GRAMD2B GRAP2 GREB1 GSTP1 GYG1 GZMA GZMM H1-10 H2AZ2 H3-3A HCLS1 HDLBP HELZ HERPUD1 HIPK2 HLA-A HLA-B HMGB1 HMGN1 HMGN2 HMGN3 HMOX2 HNRNPA2B1 HNRNPA3 HNRNPK HNRNPL HNRNPUL1 HPGD HSP90AA1 HSP90B1 HSPA1B HSPA5 ID2 IFI27L2 IFI44 IKZF3 IL17A IL17F IL18R1 IL18RAP IL22 IL23R IL26 IL7R INPP4A IPCEF1 ITGA1 ITGA4 ITGAE ITGB7 ITK ITM2B ITM2C IVNS1ABP JAK1 JAML JMY KDELR2 KIF13B KIT KLRB1 KLRC1 KLRD1 KRT10 LAG3 LAMP1 LAPTM5 LAYN LCP1 LCP2 LDLRAD4 LEPROTL1 LIMS1 LMO4 LPIN1 LPXN LRRN3 LSP1 LST1 MACF1 MAEA MAN1A1 MAP2K2 MAST4 MBNL1 MCAM METTL9 MGAT1 MGAT4A MGAT5 MINDY2 MIS18BP1 MLEC MMP24OS MOB1A MSC MSN MT-ATP6 MT-ATP8 MT-CO1 MT-CO2 MT-CO3 MT-ND4L MT-ND5 MT-ND6 MVB12B MYH9 MYL12B MYL6 N4BP2 NAB1 NAP1L4 NBL1 NCOR1 NCR3 NDUFS8 NEDD9 NFKBIA NIBAN1 NIN NKG7 NPC1 NR3C1 NRIP1 ODF2L OSTF1 OXNAD1 PAG1 PAIP2 PAK2 PAPOLA PARK7 PARP8 PARVB PAXX PCBP1 PCBP2 PDCD1 PDCD4 PDE3B PDE4D PDIA3 PDIA6 PER1 PFKFB3 PFN1 PGK1 PHYKPL PIK3IP1 PLSCR1 PNRC1 POLR1E POLR2K POLR3GL PON2 PPIB PPM1B PPP1R15A PPP1R18 PPP2R3C PPP2R5C PRDM1 PRDX5 PRDX6 PREX1 PRKAR1A PRKCH PRR5 PRRC2B PRRC2C PSMA1 PSME1 PSME2 PTGER4 PTMS PTPN22 PTPN4 PTPRCAP RAB27A RABAC1 RABGAP1L RAC2 RAP1A RAP1B RASA2 RASAL3 RBL2 RBMS1 RBPJ REEP5 RESF1 RETREG1 RGS1 RHOA RHOC RNF167 RNF19A RORA RORC RPIA RPL4 RPLP1 RPS4Y1 RPS6KA3 RUNX2 S100A4 S100A6 SARAF SASH3 SCCPDH SCML4 SELENOT SEPTIN1 SEPTIN7 SERF2 SH3BGRL3 SIRAL2 SIRPG SKAP1 SLA SLAIN2 SLAMF6 SLC4A7 SLC75A1 SLC7A5 SLFN12L SLTM SMARCA2 SMCO4 SNRPB SPOCK2 SPON2 SPRY1 SRGAP3 SRGN SRI SRSF5 SSBP4 SSR3 SSU72 STK10 STK17B STN1 STOM STUB1 SYTL2 SYTL3 TAGAP TANK TAPBP TBCB TBXAS1 TCTN3 TGFBR2 THEMIS TIFA TIPARP TLE1 TMBIM6 TMED10 TMED2 TMEM14C TMEM167A TMEM230 TMEM50B TMEM59 TMF1 TMIGD2 TMSB4X TNFAIP3 TNFSF13B TNS3 TOMM5 TOX TPD52 TPI1 TPM3 TPMT TRAPPC1 TRIM22 TSC22D3 TSEN54 TXNIP UBAC2 UBE2D2 UCP2 UHMK1 UNG VASP VAV3 VIPR2 VOPP1 VPS13C VPS28 WAS WDR1 WDR83OS WIPF1 XCL2 YBX1 YPEL2 YWHAH YWHAQ YWHAZ ZAP70 ZEB2 ZFP36L1 ZFP36L2 ZNRF1

Column: 41467_2022_32627_MOESM6_ESM.xlsx-20_T-cell_subsets-gene_name_CD8_C9_HAVCR2
Caption: PCA, UMAP, and Leiden clustering independently for further analysis. For these analyses, the first **3**  Supplementary Data 3
Genes (483): ABCA2 ABCB1 ABI3 ACP5 ACTN4 ADGRE5 ADGRG1 AFAP1L2 AHI1 AHSA1 AKAP13 AKAP5 AKIRIN2 ALOX5AP ANKRD35 ANKRD37 ANXA5 AP3S1 APOBEC3C APOBEC3G AREG ARF1 ARF5 ARF6 ARHGAP9 ARHGEF1 ARID5B ARL3 ARPC2 ASXL2 ATF3 ATP10D ATP1B3 ATP5MC3 ATP6V0C ATP8A1 ATP8B4 ATXN1 B2M B3GNT2 BAG3 BANF1 BATF BAX BBLN BCAS4 BCL2L11 BIN1 BSG BST2 BTG3 BUB3 CACYBP CALR CAMK1 CAPZB CARD16 CARS1 CBLB CCDC141 CCL3 CCL4 CCL4L2 CCL5 CCND2 CCSER2 CCT4 CD109 CD2 CD200 CD27 CD2BP2 CD3D CD3E CD3G CD63 CD7 CD70 CD74 CD82 CD8A CD8B CD96 CDK2AP2 CDK6 CDKN2C CEBPB CELF2 CEMIP2 CENPX CFL1 CFLAR CHCHD2 CHLSN CHN1 CHORDC1 CHST11 CHST12 CKS2 CLEC2B CLEC2D CLIC1 CLIC3 CLK1 CLNK CLSTN3 CMC1 CNOT6L COMMD7 COTL1 COX6A1 COX8A CREM CRTAM CSF1 CST7 CTLA4 CTSC CTSD CTSW CXCL13 CXCR6 CYBA CYCS CYTIP DAPK2 DBI DBN1 DCXR DEDD2 DGKH DGKZ DGUOK DNAJA1 DNAJB4 DOCK8 DRAP1 DTHD1 DUSP1 DUSP10 DUSP2 DUSP4 DYNLL1 ECH1 ECI2 EDARADD EID1 EIF5 ELF1 ENTPD1 EOMES EPC1 ETFB ETNK1 ETS1 ETV1 EVL FABP5 FAM3C FASLG FIBP FKBP1A FKBP4 FKBP5 FOXN2 FTL FUT8 FYN GABARAPL1 GADD45G GALM GALNT2 GAPDH GATA3 GCNT1 GEM GFI1 GFOD1 GMDS GNLY GOLIM4 GPR137B GPR25 GSTP1 GUK1 GZMA GZMB GZMH H2AX H2AZ1 HAVCR2 HCST HECTD2 HLA-A HLA-B HLA-C HLA-DMA HLA-DPA1 HLA-DPB1 HLA-DQA1 HLA-DQB1 HLA-DRA HLA-DRB1 HLA-DRB5 HM13 HMGB1 HMGB2 HMGN2 HMGN3 HMOX1 HNRNPA3 HNRNPL HNRNPLL HOPX HSD17B7 HSP90AA1 HSP90AB1 HSPA1A HSPA1B HSPA4 HSPA5 HSPA6 HSPB1 HSPD1 HSPE1 HSPH1 ID2 ID3 IDH2 IFI16 IFI27L2 IFI6 IFITM10 IFNG IGFLR1 IKZF3 IL2RB IL6ST INPP5F IQGAP1 ITGA1 ITGA4 ITGAE ITGB7 ITM2A IVNS1ABP JAKMIP1 JAML JUN KIF13B KIF21A KIF5B KIR2DL4 KLRC1 KLRC2 KLRC3 KLRC4 KLRD1 KRT86 LAG3 LAIR2 LAT2 LAYN LCP2 LRRN3 LSM2 LSP1 LY6E LYST MAD2L2 MAPRE2 MCM5 MPG MPST MRPL18 MS4A6A MSI2 MSN MT-CO1 MT-CO2 MT-ND2 MT-ND4 MT-ND4L MT1F MT2A MTHFD2 MTSS1 MYL6 MYO1E MYO7A NAB1 NAP1L4 NBDY NBL1 NBN NCOR1 NCR1 NDFIP2 NDUFS7 NDUFS8 NEDD9 NELL2 NKG7 NR3C1 NR4A1 NR4A2 NUDC OAZ1 OXNAD1 PAG1 PAM PAPOLA PARK7 PAXX PCED1B PDCD1 PDE3B PDE4D PDE7B PDIA3 PDLIM4 PECAM1 PELI1 PGAM1 PHLDA1 PHPT1 PIK3IP1 PIN1 PLAAT3 PLAAT4 PLPP1 PLSCR1 PMAIP1 POLR1E POLR2E POLR2G PON2 PPDPF PPM1B PPM1G PPM1M PPP1R12A PPP1R2 PRDM1 PRDX5 PRDX6 PRF1 PRKCH PSMA7 PSMB8 PSMB9 PSTPIP1 PTMS PTPN22 PTPN7 PTPRA PTPRC PTPRCAP PTTG1 PYCARD RAB11B RAB1B RAB27A RAB5IF RABAC1 RAC1 RALA RALY RBCK1 RBM8A RBPJ REEP5 RESF1 RGS1 RGS16 RGS2 RHBDD2 RHOA RHOB RHOC RIN3 RNF115 RNF187 RNF19A RPA3 RSBN1L RUNX2 S100PBP SAMSN1 SARDH SCAND1 SCCPDH SCPEP1 SEC11A SEM1 SERF2 SERPINH1 SERTAD1 SF3B5 SGK1 SH2D2A SH3BGRL3 SIRPG SLA SLA2 SLC2A8 SLC7A5 SMC4 SNAP47 SNRPB SNX9 SOD1 SP100 SP140 SPRY1 SQLE SQSTM1 SRGAP3 SRGN SRI SRP14 STAT3 STIP1 STMN1 SUMO2 SUPT3H SYNGR2 SYT11 SYTL3 TAP1 TARS3 TERF2IP TGIF1 THEMIS TIGIT TLN1 TMEM14C TMEM70 TMPO TNFRSF18 TNFRSF1B TNFRSF9 TNFSF4 TNFSF9 TNIP3 TOMM5 TOX TPI1 TRAF5 TRAPPC1 TRMT112 TSEN54 TSPAN13 TSPAN5 TSPO TSPYL2 TTC24 TTN TWF2 UBASH3B UBB UBC UBE2L6 UBL5 UTS2 VAMP5 VCAM1 VCP VPS28 WAS WDR83OS WHRN WNK1 XCL1 XCL2 ZBED2 ZBTB1 ZBTB38 ZEB2 ZFAND2A ZFP36L2 ZNF683 ZYX

Column: 41467_2022_32627_MOESM6_ESM.xlsx-20_T-cell_subsets-gene_name_CD8_C10_SLC4A10
Caption: PCA, UMAP, and Leiden clustering independently for further analysis. For these analyses, the first **3**  Supplementary Data 3
Genes (478): ABCB1 ABHD15 ACAA2 ACADVL ACTN4 ADAM10 ADAM12 ADGRE5 ADRB2 ALOX5AP ANKRD28 ANP32E ANXA1 ANXA2 APMAP APOBEC3G APOL3 AQP3 ARHGEF7 ARL14EP ARL3 ARL4A ATF3 ATF7IP2 ATP5F1B AUTS2 B4GALT1 B4GALT5 BBLN BCL2L11 BCL3 BHLHE40 BLK BMAL1 BRD2 BTG1 BTG2 BUD31 BZW1 C1GALT1 C21orf91 CA2 CALM1 CALR CAMK4 CASP1 CAST CBLB CCDC107 CCL20 CCL3 CCL3L1 CCL4 CCL5 CCNG2 CCNH CCR5 CCR6 CCSER2 CD44 CD55 CD6 CD69 CD82 CD83 CD8A CD96 CDC14A CDC37 CDC42EP3 CDKN1A CEBPD CELF2 CERK CFLAR CHD1 CHD4 CHD7 CLEC2B CLIC1 CMC1 CMTM6 CNOT6L COLQ CPD CPNE7 CREM CSNK1D CSRNP1 CST7 CTSA CTSH CTSW CXCR4 CXCR6 CXXC5 CYCS CYTH3 DDIT4 DDX21 DDX3X DDX3Y DDX5 DHRS7 DNAJA1 DNAJB1 DNAJB6 DNAJC1 DNPH1 DPP4 DRC9 DSE DUSP1 DUSP10 DUSP16 DUSP2 DUSP4 DUSP5 DYNLT3 EFHD2 EHD1 EIF5 EIF5A ELL EMB EMD EML4 EOMES ERN1 ETF1 FAM177A1 FAM3C FEZ1 FKBP11 FKBP2 FLNA FMNL1 FNBP1 FOSL2 FSD1 FTH1 FURIN FYCO1 FYN G3BP1 G3BP2 GALC GBP2 GBP5 GCHFR GDE1 GLRX GNA15 GNG2 GNL1 GNLY GPBP1 GPR171 GPR35 GPR65 GPRIN3 GPX4 GSPT1 GTF3C1 GUK1 GYG1 GZMA GZMK H2AZ2 H3-3B HCST HDLBP HELZ HIF1A HLA-A HLA-C HNRNPUL1 HOPX HPGD HSP90AA1 HSP90AB1 HSPA5 ICAM1 ID2 IDI1 IER2 IER5 IFI44 IFNGR1 IGFLR1 IKZF2 IL12RB1 IL18R1 IL18RAP IL23R IL2RG IL4I1 IL7R ILF2 IRF1 ITGA5 ITM2C IVNS1ABP JAK1 JAML JMJD6 JUN JUND KDM6B KIF5C KLF10 KLRB1 KLRG1 KMT2E LAG3 LAPTM5 LAX1 LAYN LCP1 LDHA LGALS3 LITAF LMNA LST1 LTB LTK LUZP1 LYAR LYST MAEA MAF MAFF MAP1LC3B MAP3K8 MAPKAPK2 MATK MCL1 ME1 MGAT1 MGAT4A MINDY2 MKNK1 MPZL3 MRPL10 MSN MT-ATP6 MT-ATP8 MT-CO1 MT-CO2 MT-CO3 MT-CYB MT-ND1 MT-ND2 MT-ND3 MT-ND4 MT-ND4L MT-ND5 MT-ND6 MT2A MTFP1 MVB12B MYADM MYBL1 MYH9 MYL6 NCOA7 NCR3 NDUFB2 NEK7 NELL2 NFAT5 NFE2L2 NFKB1 NFKB2 NFKBIA NFKBIB NFKBID NFKBIZ NINJ1 NKG7 NMRK1 NR4A1 NR4A3 NRIP1 NUCLEOLIN NXT1 ODF2L OFD1 OSTC OSTF1 P4HB PAK2 PARP8 PBX4 PBXIP1 PCBP1 PDCD4 PDE4B PDE4D PDIA3 PER1 PERP PFKFB3 PHACTR2 PHLDA1 PIK3AP1 PIK3R5 PIM1 PIM2 PIM3 PIP4K2A PLD1 PLEK PLK3 PLP2 PLXND1 PMEPA1 PNP PNRC1 PPIB PPM1B PPP1R14B PPP1R15A PPP1R15B PPP1R16B PPP2R5C PRDM1 PRDX6 PRF1 PRMT1 PRNP PRR5 PRRC2C PSMD13 PSME1 PSME2 PTMA PTMS PTP4A1 PTPN22 PTPN7 QTMAN RAB18 RAB8B RAB9A RABAC1 RALGDS RAP1B RARA RBM8A RBMS1 RBPJ REEP5 REL RELB RGCC RGS1 RGS2 RHBDF2 RHEB RIC8A RNF115 RNF149 RNF19A RORA RORC RPL15 RPL22L1 RPL28 RPL36AL RPLP0 RPLP1 RPN1 RPS24 RPS26 RPS6KA3 RUNX2 RUNX3 S100A4 S100A6 S1PR5 SATB1 SCART1 SDCBP SEC14L1 SEC61B SELENOK SELENOT SEPTIN7 SERPINB9 SERTAD1 SH2D2A SIPA1L1 SKAP2 SKIL SLA SLAMF1 SLC16A3 SLC25A3 SLC3A2 SLC4A10 SLC7A5 SNX9 SORL1 SPCS3 SPOCK2 SPRY1 SPTAN1 SPTY2D1 SQSTM1 SRGN SRI SRSF2 SRSF7 SSR3 SSR4 STAT1 STAT4 STX11 SURF4 SYNJ2 SYTL2 TANK TAP1 TAPBP TC2N TGFB1 TIFA TLE1 TMED10 TMED2 TMEM273 TMEM50A TMEM71 TMIGD2 TNF TNFAIP3 TNFAIP8 TNFRSF25 TNFRSF9 TNFSF13B TNIP1 TOB1 TPI1 TPM3 TPT1 TRAF1 TRAF4 TRAT1 TSEN54 TTC39C TUBB4B TYROBP UAP1 UBAP1 UBB UBC USP11 VDAC1 VIM VPS13C VPS37B WHRN WIPF1 XBP1 YARS1 YIPF5 YWHAH YWHAQ YWHAZ ZAP70 ZBTB16 ZC3H12A ZEB2 ZFAND5 ZFP36 ZFP36L1 ZNF267
